Paper: PMC8551790
Source: Rummagene, which extracts columns of genes from supplementary tables. Genes are given as human symbols even where the study used another organism, and not in the table's order.

Column: main.nxml--Gene
Caption: CA on an ABI StepOnePlus instrument (Applied Biosystems, Waltham, MA) and are listed in **Table 2**  Primer Sequences Used in qRT PCR ReactionsGAPDHTNFaIL-1AIL-1BIL-10ARG-1MCP-1Ly6gMMP2MMP10CD163iNOS
Genes (7): CCL2, CD163, GAPDH, IL10, IL1A, MMP10, MMP2
